Paper: PMC10259667
Source: Rummagene, which extracts columns of genes from supplementary tables. Genes are given as human symbols even where the study used another organism, and not in the table's order.

Column: CAC2-43-661-s001.xlsx-S4-Supplementary_Table_S4_List_of_signature_score_genes_related_to_specific_T_cell_function
Caption: immunohistochemistry and The detailed clinicopathological characteristics of each patient are listed in Supplementary Table **S1**  Supporting Information  Click here for additional data file
Genes (18): BTLA CD160 CD244 CD274 CD47 CD96 CTLA4 EBI3 ENTPD1 HAVCR2 IL2RA IL2RB IL2RG LAG3 LAYN PDCD1 TIGIT VSIR

Column: CAC2-43-661-s001.xlsx-S4-Unnamed_1
Caption: immunohistochemistry and The detailed clinicopathological characteristics of each patient are listed in Supplementary Table **S1**  Supporting Information  Click here for additional data file
Genes (10): CD27 CD28 CD40LG ICOS IGFLR1 LGALS9 TNFRSF18 TNFRSF4 TNFRSF9 TNFSF14

Column: CAC2-43-661-s001.xlsx-S4-Unnamed_2
Caption: immunohistochemistry and The detailed clinicopathological characteristics of each patient are listed in Supplementary Table **S1**  Supporting Information  Click here for additional data file
Genes (29): BATF BCL6 BHLHE40 BTLA CD200 DRAP1 EOMES ETS1 ETV1 FOXP3 HOPX ID2 ID3 IFI16 IKZF3 NR4A1 NR4A2 NR4A3 PRDM1 RBPJ SOX4 STAT3 TBX21 TCF7 TOX TOX2 VDR ZBED2 ZNF683

Column: CAC2-43-661-s001.xlsx-S4-Unnamed_3
Caption: immunohistochemistry and The detailed clinicopathological characteristics of each patient are listed in Supplementary Table **S1**  Supporting Information  Click here for additional data file
Genes (30): AKAP5 CCL3 CD27 CD7 CSF1 CTLA4 CXCL13 DGKH ENTPD1 FAM3C GALNT1 GBP2 HAVCR2 IFNG ITGAE KIR2DL4 LAG3 LYST MYO7A PAG1 PDCD1 PHLDA1 PTMS RAB27A RDH10 SNAP47 TIGIT TNFRSF1B TNFRSF9 TNS3

Column: CAC2-43-661-s001.xlsx-S4-Unnamed_4
Caption: immunohistochemistry and The detailed clinicopathological characteristics of each patient are listed in Supplementary Table **S1**  Supporting Information  Click here for additional data file
Genes (11): FASLG GNLY GZMA GZMB GZMH GZMK GZMM IFNG IL2 PRF1 TNF

Column: CAC2-43-661-s001.xlsx-S11-Supplementary_Table_S11_Differentially_expressed_genes_of_Treg_cells_exhausted_CD8_T_cells_and_cytotoxic_CD8_T_cells_in_TNBC_compared_to_their_counterparts
Caption: immunohistochemistry and The detailed clinicopathological characteristics of each patient are listed in Supplementary Table **S1**  Supporting Information  Click here for additional data file
Genes (1967): AAK1 ABCF1 ABHD5 ABI3 ABRACL ACAP1 ACTB ACTG1 ACTN4 ACTR2 ACTR3 ADAM10 ADAR ADD1 ADD3 ADGRE5 ADNP AGFG1 AGO2 AGPAT4 AHI1 AHNAK AHSA1 AIMP1 AIP AKAP13 AKAP17A AKAP8L AKAP9 AKIRIN1 AKT1 AKT3 ALKBH7 ALOX5AP AMD1 ANAPC11 ANAPC16 ANKLE2 ANKRD10 ANKRD11 ANKRD12 ANKRD28 ANKRD44 ANKRD9 ANP32B ANP32E ANXA1 ANXA2 ANXA6 AOAH AP2B1 AP2S1 APBA2 APLP2 APMAP APOBEC3C APOBEC3G APOL6 APRT AQP3 AREG ARF1 ARF4 ARF5 ARFGAP3 ARHGAP15 ARHGAP30 ARHGAP4 ARHGAP45 ARHGAP5 ARHGDIB ARHGEF1 ARHGEF3 ARHGEF7 ARID1A ARID4A ARID4B ARID5A ARID5B ARIH1 ARL4A ARL4C ARL6IP1 ARL8A ARL8B ARLN ARMCX3 ARPC1B ARPC3 ARPC4 ARPC5 ARRDC1 ARRDC2 ARRDC3 ASXL1 ASXL2 ATF3 ATF4 ATF7IP ATG101 ATG2A ATM ATP11B ATP1A1 ATP1B1 ATP1B3 ATP2A2 ATP2A3 ATP2B1 ATP2B4 ATP5F1A ATP5F1B ATP5F1C ATP5F1D ATP5F1E ATP5IF1 ATP5MC1 ATP5MC2 ATP5MC3 ATP5ME ATP5MF ATP5MG ATP5MJ ATP5MK ATP5PD ATP5PF ATP5PO ATP6V0C ATP6V1F ATP6V1G1 ATRAID ATXN1 AUTS2 B3GNT2 B4GALT1 BACC1 BAG1 BAIAP2 BAK1 BANF1 BANP BATF BAZ1A BBC3 BBLN BCAP31 BCAS2 BCL11B BCL2L11 BCL3 BCL7B BCL7C BCL9L BDP1 BHLHE40 BICDL1 BIK BIN1 BIRC3 BIRC6 BLOC1S1 BLOC1S2 BLOC1S4 BNIP3 BOD1L1 BOLA2 BORCS5 BRAF BRD1 BRD4 BRD9 BRK1 BRMS1 BRMS1L BSG BST2 BTG1 BTN3A1 BTN3A2 BUD31 BZW1 C12orf57 C12orf75 C19orf53 C1orf35 C1orf52 C1orf56 C21orf91 C6orf62 C9orf78 CAB39 CACYBP CALCOCO2 CALM1 CALM2 CALM3 CALR CAMK4 CAMLG CANX CAP1 CAPG CAPN2 CAPNS1 CAPRIN1 CAPZA1 CAPZB CARD16 CARD8 CASP4 CAST CBFB CBLB CBX3 CBX6 CCDC107 CCDC12 CCDC167 CCDC186 CCDC47 CCDC57 CCDC59 CCDC69 CCDC85B CCDC93 CCL3 CCL3L1 CCL4 CCL4L2 CCL5 CCND2 CCNH CCNI CCNL1 CCNL2 CCNT1 CCR7 CCSER2 CCT2 CCT3 CCT4 CCT5 CCT6A CCT8 CD164 CD2 CD226 CD247 CD27 CD28 CD2BP2 CD3D CD3E CD3G CD44 CD46 CD47 CD48 CD5 CD52 CD53 CD55 CD59 CD6 CD63 CD69 CD7 CD74 CD82 CD84 CD8A CD8B CD96 CD99 CDC14A CDC37 CDC42 CDC42SE1 CDC42SE2 CDK11A CDK11B CDK17 CDK2AP2 CDK5RAP1 CDKN1A CDKN1C CDKN2D CDV3 CEBPB CEBPD CEBPG CEBPZ CELF2 CEMIP2 CENPC CFAP298 CFDP1 CFL1 CFLAR CGGBP1 CHCHD1 CHCHD10 CHCHD2 CHD1 CHD2 CHD4 CHMP1B CHMP2A CHMP4A CHMP5 CHORDC1 CHPT1 CHST7 CHURC1 CIAO2B CIRBP CITED2 CKLF CKS2 CLEC2B CLIC1 CLIC3 CLNS1A CLTC CMC1 CMIP CMSS1 CMTM7 CMTM8 CNBD2 CNBP CNN2 CNOT1 CNOT6L COMMD5 COMMD6 COPA COPE COPS9 COPZ1 CORO1A CORO1B CORO7 COTL1 COX16 COX17 COX20 COX5A COX5B COX6A1 COX6B1 COX6C COX7A2 COX7B COX7C COX8A COXFA4 CPNE1 CREBZF CREM CRIP1 CRTAM CRYBG1 CSK CSNK1D CSNK1G2 CSNK2B CSRNP1 CST7 CTBP1 CTDNEP1 CTDSP1 CTDSP2 CTLA4 CTNNAL1 CTNNB1 CTSA CTSC CTSD CTSS CTSW CTU2 CUTA CWC25 CXCL13 CXCL16 CXCR4 CXCR6 CYBA CYBC1 CYC1 CYCS CYFIP2 CYLD CYP51A1 CYRIB CYSTM1 CYTH1 CYTH2 DAAM1 DAD1 DBI DCAF7 DCTN3 DDAH2 DDB1 DDHD1 DDIT3 DDIT4 DDT DDX17 DDX18 DDX21 DDX24 DDX27 DDX39A DDX46 DDX5 DDX60 DEDD2 DEF6 DEGS1 DENND2D DENND4A DESI1 DGCR6L DGKZ DGUOK DHRS7 DHX15 DHX9 DMTF1 DNAJA1 DNAJA2 DNAJA4 DNAJB1 DNAJB11 DNAJB14 DNAJB6 DNAJB9 DNAJC1 DNAJC2 DNAJC21 DNAJC3 DNAJC7 DNAJC8 DNAJC9 DNM1L DNM2 DNTTIP2 DOCK10 DOCK2 DOCK8 DOK2 DPY30 DR1 DRAP1 DSTN DTX3L DUSP1 DUSP10 DUSP16 DUSP2 DUSP4 DYNC1H1 DYNC1LI1 DYNLL2 DYNLRB1 DYNLT1 DYNLT3 EAPP EBP ECH1 EDF1 EEF1A1 EEF1B2 EEF1G EEF2 EEIG1 EFCAB14 EFHD2 EGLN2 EHBP1L1 EHD4 EIF1 EIF1AX EIF2AK2 EIF2S3 EIF3A EIF3E EIF3G EIF3H EIF3J EIF4A1 EIF4A2 EIF4A3 EIF4H EIF5 EIF5A EIF5B ELF1 ELK4 ELL2 ELOB ELOC ELOVL5 EMB EMC7 EMD EML4 EMP3 ENO1 ENSA ENTPD1 ENY2 EOMES EPC1 EPS15 EPSTI1 ERBIN ERN1 ERO1B ERP29 ETF1 ETFB ETNK1 ETS1 EVI2A EVL EXOSC1 EXOSC6 EZH2 EZR F2R FAAP20 FABP5 FADS3 FAM107B FAM120A FAM133B FAM174C FAM177A1 FAM222A FAM3C FAM53C FAM89B FAS FAU FBRS FBXO21 FBXO34 FBXW5 FBXW7 FCMR FDX1 FERMT3 FGD3 FGFR1OP2 FIS1 FKBP11 FKBP1A FKBP4 FKBP5 FKBP8 FLI1 FLII FLNA FMNL1 FNBP1 FNBP4 FNIP1 FOS FOSB FOSL2 FOXK2 FOXN2 FOXP1 FRYL FTH1 FTL FUNDC2 FUS FXR1 FXYD5 FYB1 FYN G3BP2 GABARAP GABARAPL1 GABARAPL2 GADD45A GADD45B GADD45G GALM GALNT1 GALNT11 GALNT2 GAPDH GATAD2A GBP2 GBP5 GCC2 GCHFR GCLM GCNA GDI2 GET3 GFPT1 GGA2 GGNBP2 GIMAP4 GIMAP5 GLA GLCCI1 GLIPR1 GLS GLTP GLUD1 GLUL GMFG GNAI2 GNAI3 GNAS GNB2 GNG2 GNG5 GNL1 GNL2 GNL3 GNLY GOLGA4 GOLGA7 GOLGB1 GPBP1 GPI GPR171 GPR174 GPR183 GPR65 GPRIN3 GPS2 GPSM3 GPX4 GRAMD1B GRK2 GRPEL1 GSDMD GSPT1 GSTK1 GSTO1 GSTP1 GTF2I GTF3C1 GTPBP4 GYG1 GZMA GZMB GZMH GZMK GZMM H1-10 H2AJ H2AX H2AZ1 H2AZ2 H3-3B H4C3 HADHA HAVCR2 HCLS1 HCST HDAC1 HDGF HDLBP HEBP2 HECA HELB HELZ HELZ2 HERC4 HERC5 HERPUD1 HEXIM1 HIC1 HIF1A HIGD2A HINT1 HIVEP2 HLA-A HLA-B HLA-C HLA-DMA HLA-DPA1 HLA-DPB1 HLA-DQA1 HLA-DQA2 HLA-DQB1 HLA-DRA HLA-DRB1 HLA-E HM13 HMCES HMGA1 HMGB2 HMGN2 HMGN3 HNRNPA0 HNRNPA1 HNRNPA2B1 HNRNPAB HNRNPDL HNRNPF HNRNPH3 HNRNPLL HNRNPM HNRNPUL1 HOPX HRAS HSBP1 HSD17B10 HSP90AA1 HSP90AB1 HSP90B1 HSPA1A HSPA1B HSPA4 HSPA5 HSPA8 HSPA9 HSPB1 HSPD1 HSPE1 HSPH1 IAH1 ICAM3 ICOS ID2 IDH2 IDI1 IDS IER2 IER3 IER5 IER5L IFI16 IFI27 IFI27L2 IFI35 IFI44 IFI44L IFI6 IFITM1 IFITM2 IFITM3 IFNG IFNGR1 IFRD1 IFT57 IGF2R IGFLR1 IK IKZF1 IKZF3 IL10RA IL16 IL21R IL27RA IL2RB IL2RG IL32 IL6ST IL7R ILF2 IMPDH2 ING2 INPP4B INPP5D INSIG1 IPCEF1 IQGAP2 IRF1 IRF2 IRF3 IRF7 IRF9 ISCA1 ISCU ISG15 ITGA1 ITGA5 ITGAE ITGAL ITGAV ITGB1 ITGB2 ITGB7 ITK ITM2C JAK1 JAK3 JAML JARID2 JMJD1C JMJD6 JMY JOSD1 JTB JUN JUNB JUND KANSL1 KAT6B KAT7 KCNAB2 KCTD20 KDM5A KDM5B KDM6B KGD4 KHDRBS1 KIF13B KIF21A KIF2A KIF3A KIF5B KLF13 KLF16 KLF2 KLF3 KLRB1 KLRC1 KLRC2 KLRC3 KLRC4 KLRD1 KLRG1 KLRK1 KMT2B KMT2E KMT5C KPNA2 KPNA4 KRAS KRT10 KRT86 KRTCAP2 KTN1 LAG3 LAMP1 LAMTOR1 LAMTOR2 LAMTOR4 LAP3 LAPTM4A LAPTM5 LASP1 LAT LBH LCK LCP1 LCP2 LDHA LDHB LDLRAD4 LEPROTL1 LGALS1 LGALS3 LGALS8 LGALS9 LIMD2 LIME1 LITAF LMAN2 LMBR1L LMNA LNPEP LPIN2 LPXN LRBA LRP10 LRPAP1 LRRC59 LRRC8C LRRFIP1 LSM14A LSM2 LSM3 LSM5 LSM6 LSM7 LSM8 LSP1 LSR LUC7L LUZP1 LY6E LY9 LYAR LYST M6PR MACF1 MACO1 MACROH2A1 MAF MAFF MAFG MAGED2 MAML2 MAN1A1 MANF MAP1LC3A MAP1LC3B MAP2K1 MAP2K2 MAP2K3 MAP3K2 MAP3K8 MAP4K1 MAP4K4 MAP7D1 MAPKAPK2 MAPRE1 MARCHF9 MARCKSL1 MAT2B MAZ MBNL1 MCL1 MCOLN2 MCRIP1 MCTS1 MCUB MDH2 MDM4 MECP2 MED10 MED13 MED15 MED4 METRNL METTL26 METTL9 MGAT1 MGAT4A MGP MGST3 MICOS10 MICOS13 MIDEAS MIDN MIEN1 MIF MKNK2 MLF1 MLLT3 MLLT6 MLXIP MMADHC MOB1A MOB2 MOB3A MOB4 MORF4L1 MORF4L2 MPG MPHOSPH10 MPHOSPH8 MRFAP1 MRPL18 MRPL20 MRPL33 MRPL34 MRPL36 MRPL41 MRPL51 MRPL52 MRPL54 MRPL57 MRPS12 MRPS18C MRPS21 MRPS24 MRPS34 MRPS6 MSI2 MSN MT-ATP6 MT-CO1 MT-CO2 MT-CO3 MT-CYB MT-ND1 MT-ND2 MT-ND3 MT-ND4 MT-ND4L MT-ND5 MT-ND6 MT1E MT1F MT1X MT2A MTCH1 MTDH MTHFD2 MTLN MVP MX1 MX2 MXI1 MXRA7 MYADM MYBL1 MYC MYCBP2 MYH9 MYL12A MYO1F MYO1G MYO9B MYSM1 MZT2A MZT2B N4BP1 N4BP2L2 NAA10 NAA38 NABP1 NACA NAMPT NANS NAP1L1 NAP1L4 NASP NBDY NBEAL2 NBL1 NCBP2AS2 NCK2 NCKAP1L NCKAP5L NCOA2 NCOA4 NCOR2 NDFIP1 NDRG1 NDUFA1 NDUFA11 NDUFA12 NDUFA13 NDUFA2 NDUFA3 NDUFA7 NDUFAF3 NDUFB1 NDUFB10 NDUFB11 NDUFB2 NDUFB3 NDUFB4 NDUFB5 NDUFB7 NDUFB8 NDUFC1 NDUFC2 NDUFS5 NDUFS6 NDUFS7 NDUFS8 NDUFV2 NECTIN3 NEDD8 NEDD9 NEK7 NENF NEU1 NFAT5 NFATC1 NFATC2 NFIL3 NFKB1 NFKB2 NFKBIA NFKBIB NFKBIZ NHERF1 NIBAN1 NICOL1 NIN NINJ1 NKAP NKG7 NKTR NLRC5 NME2 NME3 NMI NMT1 NOL7 NONO NOP10 NOP53 NOP56 NOP58 NPM1 NR3C1 NR4A1 NR4A2 NRDC NSD3 NSMCE3 NT5C NT5C3A NUCB1 NUCKS1 NUCLEOLIN NUDC NXF1 NXT1 OAS1 OAS2 OASL OAZ1 OCIAD1 OCIAD2 ODC1 ODF2L OFD1 OGA OGDH OGT OPTN ORAI1 ORMDL2 OSBPL8 OST4 OSTC OSTF1 OTUB1 OTULINL OXA1L OXNAD1 OXSR1 P2RY8 P4HB PA2G4 PABPC1 PABPN1 PACS1 PAF1 PAFAH1B1 PAG1 PAIP2 PAPOLA PARD6A PARD6G PARK7 PARP10 PARP14 PARP8 PARP9 PARVG PAXX PBDC1 PBX4 PBXIP1 PCBP1 PCM1 PCMT1 PCNA PCSK7 PDCD1 PDCD4 PDCD5 PDCL3 PDE4B PDE4D PDHA1 PDIA3 PDIA6 PDXK PEBP1 PELI1 PELO PER1 PER2 PERP PET100 PFDN5 PFKFB3 PFN1 PGAM1 PGAP1 PGGHG PGK1 PGLS PGRMC2 PHAX PHB2 PHC3 PHF1 PHF11 PHF20 PHLDA1 PHPT1 PHYKPL PICALM PIK3IP1 PIK3R1 PIM1 PIM2 PIM3 PIN1 PIP PITHD1 PITPNC1 PKM PKN1 PKNOX1 PLAAT3 PLAAT4 PLEC PLEKHB2 PLEKHF1 PLEKHO1 PLIN2 PLK3 PLSCR1 PLXNA3 PMAIP1 PMEPA1 PMF1 PNN PNP PNRC1 POLD4 POLE3 POLR1E POLR1F POLR1H POLR2A POLR2E POLR2I POLR2J POLR2L POLR3E POMP PPDPF PPIB PPIG PPIL4 PPM1G PPM1K PPP1CA PPP1CB PPP1CC PPP1R10 PPP1R11 PPP1R14B PPP1R15A PPP1R18 PPP1R2 PPP2R1A PPP2R5C PPP4R3B PPP6R1 PRDM1 PRDM2 PRDX1 PRDX2 PRDX5 PRELID1 PRELID3B PREX1 PRF1 PRKACB PRKAR1A PRKAR2A PRKCH PRKCSH PRKX PRMT1 PRNP PRPF38B PRPF40A PRPS1 PRR13 PRR7 PRRC2B PRRC2C PRXL2C PSAP PSENEN PSMA1 PSMA2 PSMA4 PSMA5 PSMA6 PSMA7 PSMB10 PSMB2 PSMB3 PSMB7 PSMB8 PSMB9 PSMC4 PSMD7 PSMD9 PSME1 PSME2 PSME4 PSMF1 PSMG2 PSTPIP1 PTBP1 PTBP3 PTEN PTGES3 PTK2B PTMA PTMS PTP4A2 PTPN1 PTPN22 PTPN4 PTPN6 PTPN7 PTPRA PTPRC PTPRE PTPRJ PTTG1 PUM2 PYCARD PYHIN1 PYURF RAB11B RAB18 RAB1B RAB21 RAB22A RAB27A RAB2A RAB5A RAB5C RAB5IF RAB7A RAB9A RABAC1 RAC1 RAC2 RACK1 RALA RALGAPA1 RALGDS RAN RANBP2 RANGAP1 RAP1B RAP2B RAPGEF1 RAPGEF2 RAPGEF6 RARA RASAL3 RASGEF1B RASGRP1 RASSF5 RB1CC1 RBBP4 RBBP6 RBCK1 RBIS RBL2 RBM12 RBM17 RBM25 RBM26 RBM3 RBM38 RBM39 RBM4 RBM8A RBMS1 RBPJ RBX1 RC3H2 RCAN3 RCC2 RCOR1 RECQL REL RELB RER1 RESF1 REX1BD RGCC RGS1 RGS10 RGS16 RGS19 RGS2 RHEB RHOA RHOB RHOC RHOF RHOG RHOH RILPL2 RIN3 RIPOR2 RIT1 RLF RNASEH2B RNASEH2C RNASEK RNF115 RNF125 RNF126 RNF167 RNF168 RNF181 RNF213 RNMT RNPEPL1 RNPS1 ROCK1 ROMO1 RORA RPA3 RPL10 RPL10A RPL12 RPL13 RPL14 RPL17 RPL18 RPL18A RPL21 RPL22L1 RPL23 RPL23A RPL24 RPL27 RPL27A RPL28 RPL29 RPL3 RPL30 RPL31 RPL32 RPL34 RPL35 RPL35A RPL36 RPL36AL RPL37 RPL37A RPL38 RPL39 RPL4 RPL41 RPL5 RPL6 RPL7 RPL7A RPL8 RPL9 RPLP1 RPLP2 RPN1 RPS10 RPS11 RPS12 RPS13 RPS14 RPS15 RPS15A RPS16 RPS17 RPS18 RPS19 RPS2 RPS20 RPS21 RPS23 RPS26 RPS27 RPS27A RPS27L RPS28 RPS29 RPS3 RPS3A RPS4X RPS5 RPS6 RPS6KA3 RPS7 RPS9 RRBP1 RRP7A RSF1 RSL1D1 RSL24D1 RSRC2 RSRP1 RTF1 RTN3 RTN4 S100A10 S100A11 S100A4 S100A6 SACM1L SAFB2 SAMD3 SAMD9 SAMD9L SAMSN1 SAP18 SAP30 SARAF SASH3 SAT1 SAT2 SATB1 SBDS SBNO1 SC5D SCAF11 SCAMP2 SCML4 SCP2 SDCBP SDF4 SDHAF2 SEC14L1 SEC61A1 SEC61B SEC61G SEC62 SELENOH SELENOK SELENOM SELENOS SELENOT SELPLG SEM1 SEMA4D SEPTIN1 SEPTIN2 SEPTIN9 SERBP1 SERF2 SERP1 SERPINB1 SERTAD1 SERTAD3 SETD2 SETX SF1 SF3B2 SF3B3 SFMBT2 SFPQ SFXN1 SH2D1A SH2D2A SH3BGRL SH3BGRL3 SH3BP1 SH3KBP1 SHFL SHISA5 SIK3 SIRAL2 SIRPG SIRT2 SIRT7 SIT1 SIVA1 SKAP1 SKI SKIL SKP1 SLA SLA2 SLAMF6 SLBP SLC16A1 SLC16A3 SLC25A3 SLC25A33 SLC25A4 SLC25A5 SLC25A6 SLC30A1 SLC35E1 SLC38A1 SLC3A2 SLC5A3 SLC66A2 SLFN5 SLIRP SLTM SMAD7 SMAP2 SMARCE1 SMC3 SMC4 SMC5 SMCHD1 SMDT1 SMG1 SMIM26 SMIM3 SMS SMURF2 SNRPB SNRPB2 SNRPC SNRPD2 SNRPD3 SNRPE SNRPF SNRPG SNU13 SNX17 SNX3 SNX9 SOCS1 SOCS3 SOD1 SOD2 SP100 SP110 SP140 SPAG9 SPATA13 SPATS2L SPCS1 SPCS3 SPN SPOCK2 SPON2 SPSB3 SPTBN1 SQOR SQSTM1 SRGAP3 SRGN SRI SRM SRP54 SRP9 SRRM1 SRRM2 SRRT SRSF11 SRSF2 SRSF3 SRSF5 SRSF7 SRSF9 SS18L2 SSB SSBP1 SSBP4 SSNA1 SSR1 SSR4 SSU72 ST13 ST3GAL1 ST8SIA4 STARD7 STAT1 STAT3 STAT4 STAT5A STAT5B STAU1 STIP1 STK10 STK4 STMN1 STMP1 STOM STRAP STX11 STX5 STXBP2 SUGT1 SUMF2 SUN2 SUPT3H SUPT5H SURF2 SUSD3 SUSD6 SVIP SYAP1 SYF2 SYNE1 SYNE2 SYNGR2 SYNRG SYPL1 SYT11 SYTL2 SYTL3 SZRD1 TAB2 TAF10 TAF1D TAF3 TAF7 TAGAP TAGLN2 TALDO1 TANK TAOK1 TAOK3 TAP1 TAP2 TAPBP TARS3 TBC1D10C TBC1D15 TBC1D2B TBCA TBCC TBCD TBL1XR1 TCF25 TCF7 TCIRG1 TCP1 TECR TENT4B TENT5C TERF2IP TFDP2 TFRC TGFB1 TGFBR2 TGOLN2 THEMIS THRAP3 TIA1 TIGIT TIMM17B TIMM22 TIMM8B TKT TLE3 TLE5 TLN1 TM9SF2 TMA7 TMBIM4 TMC6 TMC8 TMCO1 TMED9 TMEM107 TMEM123 TMEM160 TMEM167A TMEM179B TMEM219 TMEM230 TMEM238 TMEM256 TMEM258 TMEM259 TMEM35B TMEM50A TMF1 TMPO TMSB10 TMSB4X TMX1 TNFAIP3 TNFAIP8 TNFRSF13C TNFRSF14 TNFRSF9 TNFSF9 TNIP2 TOB1 TOB2 TOMM20 TOMM22 TOMM5 TOMM6 TOMM7 TOP1 TOP2B TOPORS TOX4 TP53BP2 TPM3 TPR TPRKB TPST2 TPT1 TRA2A TRA2B TRAF3IP3 TRAF4 TRAF5 TRANK1 TRAPPC1 TRAPPC10 TRAPPC2L TRAPPC5 TRAT1 TRIM22 TRIM38 TRIP12 TRMO TRMT10C TSC22D2 TSC22D3 TSC22D4 TSLIG1 TSPAN14 TSPO TSPYL2 TSTD1 TTC17 TTC19 TTC39C TUBA1A TUBA1B TUBA1C TUBA4A TUBB2A TUBB4B TUT4 TXLNG TXN TXN2 TXNDC17 TXNIP TYMP UAP1 UBA1 UBA52 UBALD2 UBAP2 UBB UBC UBE2A UBE2B UBE2D2 UBE2D3 UBE2F UBE2H UBE2I UBE2L3 UBE2L6 UBE2M UBE2R2 UBE2S UBE2V1 UBL5 UBN1 UBXN1 UCP2 UGP2 UHMK1 UPF3B UPK3BL1 UPP1 UQCR10 UQCR11 UQCRB UQCRC1 UQCRH UQCRQ USF2 USP1 USP14 USP15 USP33 USP36 USP47 USP8 UTRN VAMP5 VAMP8 VAPA VASP VCP VDAC1 VDAC2 VIM VMP1 VOPP1 VPS13C VPS28 VPS29 WAC WAS WBP11 WDR1 WDR26 WDR74 WDR82 WDR83OS WHAMM WHRN WIPF1 WSB1 WTAP XAF1 XBP1 XCL1 XCL2 XPO1 XRCC6 XRN1 YBX1 YBX3 YIPF4 YIPF5 YPEL3 YPEL5 YTHDC1 YWHAH YWHAQ YY1 ZAP70 ZBTB20 ZBTB35 ZBTB38 ZBTB43 ZBTB7A ZC3H12A ZC3H15 ZC3H18 ZC3HAV1 ZEB2 ZFAND2A ZFC3H1 ZFP36 ZFP36L1 ZFP36L2 ZHX2 ZNF148 ZNF207 ZNF267 ZNF331 ZNF622 ZNF683 ZNF830 ZNF831 ZNHIT1 ZNRF1 ZPR1 ZRANB2 ZSWIM6 ZYX

Column: CAC2-43-661-s001.xlsx-S12-Supplementary_Table_S12_Differentially_expressed_genes_among_Pre-branch_Path_I_and_Path_II
Caption: immunohistochemistry and The detailed clinicopathological characteristics of each patient are listed in Supplementary Table **S1**  Supporting Information  Click here for additional data file
Genes (1180): ABCF1 ABHD3 ABHD5 ACAP1 ACTG1 ADAM28 ADD3 ADGRE5 AFF3 AGO2 AHI1 AHNAK AHSA1 AKAP13 AKAP9 AKIRIN1 AKIRIN2 AKT2 ALG13 ALKBH7 AMD1 ANKLE2 ANKRD11 ANKRD12 ANKRD28 ANKRD33B ANKRD37 ANKRD44 ANP32B ANP32E ANXA2 ANXA5 AP1S3 AP3S1 APLP2 APPL1 AREG ARF4 ARF6 ARGLU1 ARHGDIA ARHGDIB ARHGEF1 ARHGEF2 ARID1B ARID3A ARID4A ARID4B ARID5A ARID5B ARIH1 ARL4A ARL4C ARL6IP1 ARPC2 ARPC3 ARPC5L ARRDC2 ASAH1 ASH1L ASXL1 ATF4 ATF7IP ATOX1 ATP1A1 ATP1B3 ATP2B1 ATP5F1B ATP5F1D ATP5F1E ATP5IF1 ATP5MC1 ATP5MC2 ATP5ME ATP5MF ATP5MJ ATP5MK ATP5PF ATP6AP2 ATP6V0C ATP6V0D1 ATP6V0E1 ATP6V1G1 ATRAID ATRX ATXN2L AZIN1 B2M B4GALT1 BACH1 BACH2 BAG1 BANK1 BASP1 BAZ1A BBC3 BBLN BBX BCAS2 BCL11A BCL2 BCL2A1 BCL7B BCLAF1 BDP1 BHLHE40 BIRC3 BLOC1S1 BLOC1S2 BNIP3L BOD1L1 BPTF BRAF BRD2 BRD4 BTG1 BUD31 BZW1 C11orf58 CACYBP CALM1 CALM2 CALR CAMK2D CAMTA1 CAST CCDC107 CCDC12 CCDC32 CCDC50 CCNB1IP1 CCND3 CCNDBP1 CCNI CCNL1 CCR7 CCT2 CCT3 CCT4 CCT5 CCT6A CCT8 CD22 CD27 CD37 CD38 CD40 CD44 CD47 CD52 CD53 CD55 CD58 CD63 CD69 CD70 CD72 CD74 CD79A CD79B CD81 CD82 CD83 CD99 CDC37 CDC40 CDC42 CDC42EP3 CDC42SE2 CDK13 CDKN1A CDKN2D CDV3 CEBPB CELF2 CEMIP2 CENPC CFL1 CFLAR CHCHD10 CHD1 CHD2 CHD4 CHD7 CHLSN CHMP1B CHMP2B CHMP4B CHORDC1 CHPT1 CHURC1 CIB1 CIRBP CITED2 CKS2 CLEC2B CLEC2D CLIC1 CLIP1 CLK1 CLNS1A CMTM6 CNBP CNOT6L COPE COPS9 CORO1A CORO7 COTL1 COX4I1 COX5A COX5B COX6B1 COX7A2 COX8A COXFA4 CREBRF CREM CRIP1 CSNK1D CSNK1G2 CSRNP1 CTNNB1 CTSZ CUTA CWC25 CXCR4 CXXC5 CYBA CYCS CYLD CYRIA CYSTM1 CYTH1 CYTIP DAD1 DAZAP2 DBI DCXR DDAH2 DDIT3 DDIT4 DDX21 DDX24 DDX27 DDX39A DDX3X DDX5 DDX51 DDX6 DEDD2 DEK DENND4A DERL3 DGKD DHX36 DHX9 DNAJA1 DNAJB1 DNAJB6 DNAJC7 DNAJC8 DNAJC9 DNTTIP2 DUSP1 DUSP10 DUSP2 DUSP4 DYNC1H1 DYNLL1 EEF1A1 EEF1B2 EEF1D EEF1G EEF2 EEIG1 EFHD2 EHD1 EIF1 EIF1AX EIF1B EIF2S3 EIF3A EIF3D EIF3E EIF3F EIF3H EIF3J EIF4A1 EIF4A2 EIF4A3 EIF4B EIF4E EIF4H EIF5 EIF5A EIF5B EIF6 ELF2 ELOB EMD EML4 EMP3 ENSA ENY2 ERGIC1 ERH ERLEC1 ERP29 ETF1 ETS1 EVI2B EWSR1 EXOSC6 EZR FABP5 FADS3 FAM107B FAM133B FAM32A FAM3C FCER2 FCMR FCRL1 FCRL5 FKBP11 FKBP4 FLNA FMNL1 FNBP1 FNBP4 FNIP1 FOSB FOXN3 FOXP1 FTH1 FTL FUS FXR1 FXYD5 G3BP2 GABARAPL1 GABARAPL2 GADD45A GADD45B GBP4 GCC2 GDI2 GGA2 GGNBP2 GLA GLO1 GLRX GLS GNA12 GNAI3 GNAS GNB5 GNG2 GNG7 GNPTAB GOLGA4 GOLGB1 GPBP1 GPR183 GPX4 GRB2 GSPT1 GSTP1 GTPBP4 GYPC H1-10 H2AX H2AZ1 H3-3A H3-3B HBP1 HDLBP HECA HERPUD1 HEXIM1 HINT1 HIP1R HIPK2 HLA-A HLA-B HLA-C HLA-DMA HLA-DMB HLA-DPA1 HLA-DPB1 HLA-DQA1 HLA-DQA2 HLA-DQB1 HLA-DRA HLA-DRB1 HLA-E HM13 HMGA1 HMGB1 HMGN1 HMGN2 HNRNPA0 HNRNPA1 HNRNPA2B1 HNRNPA3 HNRNPAB HNRNPC HNRNPD HNRNPDL HNRNPF HNRNPH1 HNRNPH3 HNRNPK HNRNPM HNRNPR HNRNPU HOOK3 HSP90AA1 HSP90AB1 HSP90B1 HSPA1A HSPA1B HSPA4 HSPA8 HSPA9 HSPB1 HSPD1 HSPE1 HSPH1 HVCN1 ICOSLG ID3 IDI1 IDS IER2 IER5 IFI27 IFI27L2 IFI30 IFI44L IFI6 IFITM1 IFITM2 IFNGR2 IFRD1 IFT57 IL4R ILF2 ILF3 ING1 INPP5D INPP5F INTS6 IQGAP1 IRF1 IRF2BP2 IRF4 IRF8 IRF9 ISG15 ISG20 ITGAE ITGB1 ITM2B ITM2C ITPKB ITSN2 IVNS1ABP JAK1 JARID2 JCHAIN JMJD6 JOSD1 JPT1 JTB JUN JUNB JUND KAT6A KAT6B KCMF1 KCNN4 KDELR1 KDELR2 KDM4B KDM5B KDM6B KHDRBS1 KIF5B KLF10 KLF16 KLF2 KLF3 KLF6 KLF9 KLHL24 KLHL5 KMT2E KPNA4 KPNB1 KRAS KRR1 KRT10 KRTCAP2 KTN1 KYNU LAMTOR4 LAMTOR5 LAPTM4A LAPTM5 LAT2 LBR LCP1 LDHA LDLRAD4 LFNG LGALS1 LGALS3 LGMN LIMD2 LIME1 LITAF LMAN1 LMBRD1 LMNA LPAR2 LPIN1 LRRFIP1 LSM4 LSM7 LTAP1 LTB LY9 LY96 LYN LYSMD2 LYST MAFG MAP1LC3B MAP2K3 MAP3K8 MAP4K4 MAPKAPK2 MAPRE1 MARCHF7 MARCHF9 MARCKS MARCKSL1 MAT2A MBP MCL1 MDM4 MECP2 MED10 METRNL METTL21A MGAT5 MIDN MIF MKNK2 MOB4 MORC3 MORF4L1 MPHOSPH8 MRFAP1 MRPL18 MRPL52 MRPL57 MRPS24 MRPS6 MSN MT-ATP6 MT-CO1 MT-CO2 MT-CO3 MT-CYB MT-ND1 MT-ND2 MT-ND3 MT-ND4 MT-ND5 MT1X MT2A MTCH1 MTSS1 MX1 MXI1 MYADM MYC MYDGF MYH9 MYL12A MYL12B MYL6 MYO1G MZB1 MZT2B NAA38 NAA50 NABP1 NACA NAMPT NANS NAP1L1 NASP NCK2 NCOA3 NDUFA1 NDUFA11 NDUFA13 NDUFA3 NDUFA5 NDUFA7 NDUFAF3 NDUFB1 NDUFB10 NDUFB11 NDUFB3 NDUFB4 NDUFB7 NDUFC1 NDUFC2 NDUFS6 NDUFS8 NECAP2 NEU1 NFAT5 NFATC1 NFE2L2 NFKB1 NFKB2 NFKBIA NFKBIB NFKBID NFKBIE NGLY1 NINJ1 NKTR NME2 NOP53 NOP56 NOP58 NPC2 NPM1 NR1H2 NR4A1 NR4A2 NSA2 NSD3 NSMCE3 NT5C3A NUCKS1 NUCLEOLIN NUDC NUDT4 NUFIP2 NXT1 OAZ1 ODC1 OFD1 OPTN ORAI1 ORAI2 OSBPL8 OST4 OSTC P2RX5 P4HB PABPC1 PAF1 PAFAH1B1 PAIP2 PAK2 PAPOLA PARP1 PARP14 PBX4 PBXIP1 PCBP1 PCF11 PCM1 PCNP PCSK7 PDCD6 PDE4B PDIA3 PEA15 PELI1 PER1 PET100 PFDN5 PFN1 PGK1 PHACTR1 PHF1 PHF20 PHF3 PHPT1 PIK3CA PIK3IP1 PIKFYVE PIM1 PIM3 PITHD1 PITPNB PLEKHA2 PLEKHB2 PLEKHG1 PLEKHO1 PLIN2 PLK3 PLP2 PMAIP1 PMEPA1 PNISR PNN PNP PNRC1 POLR1F POLR2A POLR2J POLR2L POMP POU2AF1 POU2F2 PPIA PPIB PPIG PPM1K PPP1CB PPP1R15A PPP1R2 PPP2CA PPP3CC PPP4R2 PRDM1 PRDM2 PRDX1 PRDX4 PRKAR1A PRKCB PRKCD PRKD3 PRKX PRMT1 PRNP PRP4K PRPF38B PRPF40A PRR13 PRRC2C PRXL2C PSMA7 PSMB9 PSME2 PTBP1 PTGES3 PTMA PTP4A2 PTPN1 PTPRC RAB11FIP1 RAB21 RAB30 RAB3GAP2 RAB5C RAB7A RAB8B RABAC1 RAC1 RACK1 RALGDS RAN RANBP2 RAP1A RAP1B RAP2C RAPGEF1 RARA RASGEF1B RASGRP1 RASGRP2 RBIS RBM17 RBM25 RBM3 RBM38 RBM39 RBM4 RBM8A RCN2 RCSD1 REL RELB RERE REV3L RGCC RGS1 RGS2 RHEB RHOA RHOF RHOG RHOH RILPL2 RNASET2 RNF10 RNF126 RNF19A RNH1 RNMT RNPS1 ROCK1 ROMO1 RPA3 RPL10A RPL11 RPL12 RPL13 RPL13A RPL15 RPL17 RPL18A RPL19 RPL21 RPL22 RPL22L1 RPL23 RPL24 RPL26 RPL27A RPL3 RPL31 RPL36AL RPL39 RPL4 RPL41 RPL5 RPL6 RPL7 RPL7A RPL7L1 RPL8 RPL9 RPLP0 RPLP1 RPN2 RPS11 RPS15A RPS16 RPS19 RPS2 RPS20 RPS23 RPS24 RPS27A RPS27L RPS28 RPS29 RPS3 RPS3A RPS4X RPS5 RPS6 RPS7 RPS8 RPS9 RPSA RRAGC RSF1 RSL1D1 RSRC2 RSRP1 RTF1 RTN4 RUBCNL RUNX3 S100A10 S100A11 S100A4 S100A6 SAFB2 SAMSN1 SARAF SAT1 SAV1 SBDS SC5D SCAF11 SDCBP SDF2L1 SEC11C SEC61B SEC61G SEC62 SELENOF SELENOH SELENOM SELENOS SELENOT SELENOW SELL SEMA7A SEPTIN7 SERBP1 SERF2 SERPINB9 SERTAD1 SESN3 SET SF1 SF3B2 SFPQ SGK1 SH3BGRL SH3BP5 SHISA8 SIK3 SINHCAF SIPA1 SIPA1L1 SKI SKIL SKP1 SLBP SLC16A3 SLC20A1 SLC25A3 SLC25A31 SLC25A33 SLC25A5 SLC2A3 SLC30A1 SLC38A1 SLC3A2 SLC5A3 SLC66A2 SLC75A1 SLTM SMAD3 SMAD7 SMAP2 SMARCA2 SMARCE1 SMC3 SMC5 SMCHD1 SMG1 SNAP23 SNN SNRPB SNX2 SNX3 SNX9 SOCS1 SOD1 SOD2 SON SP100 SP110 SP140L SPAG9 SPCS1 SPCS2 SPCS3 SPEN SPIB SPOCK2 SPPL2A SPTAN1 SQSTM1 SRGN SRM SRRM1 SRRM2 SRSF11 SRSF2 SRSF3 SRSF5 SRSF7 SRSF8 SRSF9 SSB SSH2 SSR1 SSR3 SSR4 ST13 STAG3 STAT1 STAT3 STIM2 STIP1 STK17A STK4 STMN1 STX11 STX5 STX7 SUB1 SUGT1 SULF2 SUMO2 SUPT5H SWAP70 SYAP1 SYF2 SYNE3 SYNJ2 SYPL1 TACC1 TAF1D TAF7 TAGAP TAGLN2 TAMALIN TANK TCF25 TCF4 TCF7 TCOF1 TCP1 TCP11L2 TECR TENT5C TERF2IP TES TFRC TGFB1 TGIF1 THRAP3 TKT TLE1 TLE5 TMA7 TMBIM1 TMEM107 TMEM120B TMEM123 TMEM165 TMEM238 TMEM243 TMEM248 TMEM256 TMEM258 TMEM259 TMEM50A TMF1 TNFRSF13B TNFRSF13C TNFRSF14 TNIP2 TOB1 TOB2 TOP1 TOPORS TOR3A TP53BP2 TP53INP1 TPI1 TPM3 TPR TPT1 TRA2A TRA2B TRAF3 TRAF4 TRAM1 TRIM22 TRIM38 TRIM44 TRIM8 TRIR TSC22D2 TSC22D3 TSC22D4 TSPAN3 TSPAN33 TSPYL2 TTC3 TUBA1A TUBA1B TUBA1C TUBA4A TUBB2A TUBB4B TUBB6 TUT4 TXLNG TXN TXNDC5 TXNIP UBALD2 UBB UBC UBE2A UBE2B UBE2D3 UBE2H UBE2I UBE2J1 UBE2N UBE2R2 UBE2S UBE2Z UBQLN1 UBXN1 UBXN11 UCP2 UQCR10 UQCR11 UQCRQ USF2 USP11 USP15 USP34 USP36 USP47 USP8 UTRN VAMP2 VAPA VASP VCP VDAC1 VDAC2 VIM VOPP1 VPREB3 VPS37B WAC WASHC4 WBP11 WDR74 WEE1 WHAMM WIPI2 WNK1 WSB1 WTAP XBP1 XRCC6 YBX1 YBX3 YME1L1 YPEL5 YTHDC1 YTHDF2 YWHAB YWHAE YWHAH YWHAQ YWHAZ YY1 ZBTB10 ZBTB16 ZBTB20 ZBTB24 ZBTB32 ZBTB43 ZBTB7A ZC3H12A ZC3HAV1 ZCCHC7 ZEB1 ZFAND2A ZFAND5 ZFP36 ZFP36L1 ZFP36L2 ZMYM2 ZNF165 ZNF267 ZNF292 ZNF331 ZNF791 ZNF92 ZNHIT1 ZSCAN18

Column: CAC2-43-661-s001.xlsx-S15-Unnamed_2; CAC2-43-661-s001.xlsx-S16-Unnamed_6
Caption: immunohistochemistry and The detailed clinicopathological characteristics of each patient are listed in Supplementary Table **S1**  Supporting Information  Click here for additional data file
Genes (17): ADGRE5 CD22 CD40 CD70 CD86 CD99 ENTPD1 ICOS IL16 ITGB2 LCK MIF PTPRC SELPLG SEMA3F TNF TNFRSF9

Column: CAC2-43-661-s001.xlsx-S16-Unnamed_2
Caption: immunohistochemistry and The detailed clinicopathological characteristics of each patient are listed in Supplementary Table **S1**  Supporting Information  Click here for additional data file
Genes (39): ADGRE5 CD22 CD40LG CD69 CD70 CD86 CD99 CLEC2B CLEC2D COL9A3 CXCL13 ENTPD1 HLA-A HLA-B HLA-C HLA-DMA HLA-DMB HLA-DPA1 HLA-DPB1 HLA-DQA1 HLA-DQA2 HLA-DQB1 HLA-DRA HLA-DRB1 HLA-E HLA-F ICOSLG IFNG IL16 ITGB2 LCK LGALS9 MIF PTPRC SELPLG SEMA4D SEMA7A TNF TNFSF9

Column: CAC2-43-661-s001.xlsx-S16-Unnamed_3
Caption: immunohistochemistry and The detailed clinicopathological characteristics of each patient are listed in Supplementary Table **S1**  Supporting Information  Click here for additional data file
Genes (24): ADORA2A CD22 CD27 CD28 CD4 CD40 CD44 CD55 CD72 CD8A CD8B CD99 CTLA4 CXCR5 HAVCR2 ICAM2 ICOS KLRB1 KLRC1 KLRK1 PTPRC SELL TNFRSF1B TNFRSF9

Column: CAC2-43-661-s001.xlsx-S17-Unnamed_1
Caption: immunohistochemistry and The detailed clinicopathological characteristics of each patient are listed in Supplementary Table **S1**  Supporting Information  Click here for additional data file
Genes (683): ABRACL ACOT9 ACTG1 ACTR2 ACTR3 ACY3 ADGRG1 AGFG1 AKAP5 ALOX5AP AMD1 ANAPC11 ANP32A ANXA2 ANXA5 AP1S3 AP2S1 APOBEC3G ARF6 ARHGDIB ARID5B ARPC1B ARPC2 ASPM ATOSA ATOX1 ATP1A1 ATP2A2 ATP2A3 ATP5F1A ATP5F1C ATP5F1D ATP5IF1 ATP5MC1 ATP5MC2 ATP5MC3 ATP5ME ATP5MF ATP5MG ATP5MJ ATP5MK ATP5PF ATP6V1F ATP8A1 AURKAIP1 AURKB BACH1 BASP1 BATF BBLN BCAS4 BCL2 BCL2A1 BCL2L11 BCL6 BCL7A BHLHE41 BIK BIRC3 BIRC5 BLOC1S1 BOLA3 BSG BST2 BTG3 BUB1 C12orf75 C19orf53 C1D CALM3 CAMK2D CANX CAP1 CAPN1 CAPZA1 CAPZB CARD16 CASP1 CASP3 CBLB CBX3 CBX5 CCDC144A CCDC167 CCDC50 CCDC6 CCDC69 CCDC88A CCL3 CCL4 CCL4L2 CCL5 CCNB1 CCR7 CD22 CD247 CD27 CD28 CD38 CD3D CD3G CD4 CD40 CD40LG CD44 CD53 CD58 CD63 CD7 CD70 CD74 CD79B CD83 CD8A CD8B CD96 CDC42EP3 CDK1 CDK2AP2 CDKN3 CENPF CENPM CENPU CFLAR CH25H CHD4 CHMP4B CHN1 CHST12 CHURC1 CKLF CKS1B CKS2 CLEC2B CLEC2D CLIC1 CLPP CLPTM1L CLTC CNIH1 COPE COPS9 COPZ1 CORO1B COX5A COX5B COX6A1 COX6B1 COX6C COX7A2 COX7B COX8A COXFA4 CPM CPNE3 CPNE5 CRADD CREBZF CRTAM CRYBG1 CSK CST7 CTLA4 CTSC CTSD CTSW CTSZ CXCL13 CXCR6 CYBC1 CYC1 CYSTM1 DAD1 DBI DCAF12 DDAH2 DDT DDX21 DEF8 DERL3 DHFR DLGAP5 DNMT1 DNPH1 DOCK2 DTX1 DUSP16 DUSP2 DUSP4 DUT DYNLRB1 E2F5 EAF2 EDEM1 EFHD2 EGR3 EIF3B EIF4A1 EIF4E EIF5A EIF5B ELMO1 ELOB EMP3 ENO1 ENTPD1 EPS15 EPSTI1 ETS1 EVL FABP5 FAM107B FAM3C FANCA FANCI FAS FCRL5 FKBP5 FNBP1 FOXP1 FOXP3 GABARAPL2 GADD45B GALNT2 GAPDH GBP2 GBP4 GBP5 GCHFR GCSAM GDI2 GK GLA GLCCI1 GLRX GMDS GMFG GNB2 GNG2 GNG5 GPR183 GPRIN3 GPX4 GRSF1 GSPT1 GSTP1 GYPC GZMA GZMB GZMH H1-10 H1-2 H1-3 H1-4 H1-5 H3C2 H4C3 HAVCR2 HCST HDLBP HERC5 HERPUD1 HIPK2 HLA-DPA1 HLA-DPB1 HLA-DQA1 HLA-DQA2 HLA-DQB1 HLA-DRA HLA-DRB1 HM13 HMCES HMGA1 HMGB2 HMGN2 HMGN3 HNRNPAB HNRNPC HNRNPF HPGD HS2ST1 HSBP1 HSPB1 HTATIP2 ICA1 ICOS ID3 IDH2 IFI16 IFI27 IFI27L2 IFI6 IFITM1 IFNG IFNGR2 IGFLR1 IKZF2 IKZF3 IKZF4 IL2RA IL2RG IL32 IL6ST ILF2 IMP4 IPCEF1 IQGAP1 IRAG2 IRF2 IRF2BP2 IRF4 ISG15 ITGA1 ITGAE ITPR1 JAML JPT1 KDM6B KIF11 KLHL6 KLRD1 KLRK1 KNL1 KPNA2 KRT86 LAG3 LAIR2 LAP3 LAYN LBR LCK LCP1 LDHA LIME1 LIMS1 LITAF LMAN1 LMO2 LNPEP LPP LSM3 LSM5 LSM6 LSM8 LSP1 LTB LY6E LYPLA1 LYST MACROH2A1 MAF MAGEH1 MAP2K3 MAPKAPK2 MARCKS MAST4 MAT2A MBD2 MBNL1 MCM5 MCTS1 MDFIC MDH2 MEF2B MEF2C METRNL METTL26 MFHAS1 MGAT1 MICOS10 MKI67 MMADHC MSI2 MTDH MTHFD2 MX1 MYBL1 MYBL2 MYC MYDGF MZB1 MZT2A MZT2B NAA38 NAA50 NAMPT NAP1L4 NBL1 NCAPD2 NCF1 NCOA7 NCOR2 NDUFA1 NDUFA11 NDUFA12 NDUFA13 NDUFA2 NDUFA3 NDUFA7 NDUFAB1 NDUFAF3 NDUFB1 NDUFB10 NDUFB11 NDUFB2 NDUFB3 NDUFB4 NDUFB7 NDUFB8 NDUFC1 NDUFC2 NDUFS5 NDUFS6 NDUFS8 NDUFV2 NEDD8 NEIL1 NFATC1 NFKB1 NFKBID NHP2 NIBAN1 NKG7 NMB NOP10 NOP16 NOP58 NPM1 NR3C1 NR4A3 NUCKS1 NUCLEOLIN NUDT1 NUGGC NUSAP1 OST4 OSTC OTULIN P2RY10 P4HB PAG1 PAK2 PARD6G PARK7 PARP1 PAX5 PBX4 PBXIP1 PCLAF PCNA PDCD1 PDIA4 PDIA6 PELI1 PET100 PFKL PFN1 PHACTR1 PHACTR2 PHF19 PHPT1 PIK3AP1 PIK3CG PIKFYVE PIM3 PKM PLCG2 PLEK PLIN2 PLK3 PMAIP1 POLD4 POLR2J POLR2L POMP POU2AF1 PPIB PPP1CA PPP1CC PPP2CA PRDM1 PRDX1 PRDX3 PRDX5 PRDX6 PRF1 PRPSAP2 PSMA2 PSMA4 PSMA6 PSMB2 PSMB3 PSMB9 PSME1 PSME2 PTEN PTMS PTPN13 PTPN18 PTPN22 PTPN7 PTPRC PTTG1 RAB11FIP1 RAB27A RAB30 RAB7A RABAC1 RABGAP1L RAC2 RALGDS RAN RANBP1 RAP2A RASGRP3 RASSF6 RBBP4 RBPJ RBX1 REL RFTN1 RGS1 RGS10 RGS13 RGS16 RHBDD2 RHOF RHOG RILPL2 RNASEH2C RNF19A RNGTT ROMO1 RPA3 RRM2 RTKN2 RUNX3 S100A4 SAMHD1 SAMSN1 SASH3 SDCBP SDF2L1 SEC11C SEC14L1 SEC61A1 SEC61B SEC61G SEL1L3 SELL SEM1 SEMA4A SEMA7A SERBP1 SERPINB9 SESN3 SET SGK1 SHCBP1 SIAH2 SKA2 SKAP1 SLA SLA2 SLAMF1 SLAMF7 SLC1A4 SLC38A1 SLC3A2 SLC4A7 SLC7A5 SLCO4A1 SLIRP SLX9 SMARCA2 SMC4 SNRPD1 SNRPD2 SNRPD3 SNRPE SNRPF SNRPG SNX8 SPAG9 SPATS2 SPATS2L SPCS1 SPCS2 SPCS3 SPEN SPN SPRY1 SQSTM1 SRGAP3 SRGN SRI SRM SRSF2 SSR1 SSR3 ST6GAL1 STAM STAT1 STING1 STMN1 SUSD3 SWAP70 SYNE1 SYNE2 SYNGR2 SYTL2 SYVN1 TACC3 TAF10 TANK TBC1D4 TCEA1 TCL1A TFDP1 TGIF1 TIGIT TIMM8B TK1 TMA7 TMED8 TMEM256 TMEM258 TMPO TNFAIP8 TNFRSF18 TNFRSF1B TNFRSF4 TNFRSF9 TNIP2 TOMM6 TOP2A TOR3A TOX TP53INP1 TPD52 TPST2 TPX2 TRAF1 TRAF3 TRAPPC1 TRAPPC2L TRIM26 TSHZ2 TSLIG1 TSPO TUBA1C TUBB TUBB4B TXN TXNDC5 TXNIP TYMP TYMS UBE2C UBE2J1 UBE2S UBL5 UCP2 UGP2 UQCR10 UQCR11 UQCRQ USP15 VIM VOPP1 VPREB3 WDR1 WIPF1 WSB1 XBP1 XPO1 YBX1 ZBTB32 ZBTB38 ZC3H12D ZC3H7A ZEB2 ZNF292

Column: CAC2-43-661.pdf-4-NFKB1_YBX1
Genes (17): ATF3 BHLHE41 CD27 CD38 CREB3L2 DNAJB1 EGR1 FOS FOSB HSPA1B IKZF3 MEF2C MYBL1 NME2 NR4A1 STAT1 TFDP1

Column: CAC2-43-661.pdf-106-Univariate_Cox_analysis
Genes (14): ADORA2A CD27 CD28 CD4 CD70 CD86 CTLA4 CXCL13 CXCR5 ENTPD1 ICOS ICOSLG IL16 LGALS9
